Paper: PMC11017082
Gene lists read by software from the paper's tables and supplementary files (Rummagene). Names were converted to human gene symbols, whatever the organism studied; row order is not kept.

Column: zr-45-2-284.nxml-Table_2-Gene
Genes (6): SOX10, MITF, OSBPL2, TMC1, KIT, USH1C

Column: zr-45-2-284.nxml-Table_3-Gene
Genes (7): KITLG, PAX3, EDN3, SNAI2, MITF, SOX10, EDNRB
